Paper: PMC6934626
Source: Rummagene, which extracts columns of genes from supplementary tables. Genes are given as human symbols even where the study used another organism, and not in the table's order.

Column: 41598_2019_Article_56701.nxml--Gene_ID; 41598_2019_Article_56701.nxml--Gene_symbol
Caption: three healthy subjects (3 males with a median age of 36). A total of **2**  List of the top 25 up-regulated genes identified by the RNA-seq analysisMMEPXDNPARD3RGL1SEMA6CKCTD15CPNE2MKI67RAG1FNIP2FLT3SOCS2ETS2INSRMYLKADGRG1EMP1HIST1H3GBCL6BPOU4F1TEX41H1F0ADPRHL1AKAP12GPR176
Genes (24): ADGRG1, SOCS2, POU4F1, INSR, H3C8, ADPRHL1, ETS2, SEMA6C, RGL1, MYLK, PXDN, FNIP2, H1-0, EMP1, FLT3, MME, GPR176, CPNE2, RAG1, MKI67, AKAP12, PARD3, BCL6B, KCTD15
